Source: Rummagene, which extracts columns of genes from supplementary tables. Genes are given as human symbols even where the study used another organism, and not in the table's order.

Genes (9): PTPRC, CD14, PRTN3, CD33, NCAM1, FCGR1A, FUT4, CEACAM8, CD19
Column: 41467_2025_65133_MOESM1_ESM.pdf-1-Target_antigen

Paper: PMC12630735
